Gene lists read by software from the paper's tables and supplementary files (Rummagene). Names were converted to human gene symbols, whatever the organism studied; row order is not kept.

Genes (7): ACSS2, FOXO4, MTHFR, NFAT5, SIRT1, SMAD3, VEPH1
Column: biomolecules-12-00172.nxml--Target_Gene_s
Caption: also play a key role in vSMC in the development and progression of AAA (**Table 3**)  Epigenetic modifications in smooth muscle cells in AAAsACSS2FOXO4NFAT5VEPH1SRF, myocardin, KLF4/5, MRTF-BSIRT1p53MTHFRSMAD3HIF1α

Paper: PMC8961599
